Paper: PMC6168570
Gene lists read by software from the paper's tables and supplementary files (Rummagene). Names were converted to human gene symbols, whatever the organism studied; row order is not kept.

Column: 41598_2018_32859_MOESM3_ESM.xlsx-Sheet1-Gene_ID
Caption: protein encoded by NES. See also Supplemental Fig. 1 and Supplemental Tables 1 and **2**  Supplemental Table 2
Genes (151): TSPAN9, ADGRL4, FERMT2, MEF2A, HSPB2, EHD2, PTPRM, FIBIN, DENND2A, SCHIP1, ROBO4, THSD1, CAVIN1, ITGB1, MAP4, ERG, PCDH12, PHLDB1, LRRC32, EPAS1, BCAM, PALLD, RNF115, ANGPTL2, MYCT1, PDGFB, CDH13, MCAM, DNAJB4, NEXN, NRP1, CAP2, ADGRF5, COL4A1, SLIT2, SGCB, ARHGEF15, ARHGEF17, SLC12A4, RAB12, SHROOM4, LIMS2, STARD13, C1orf198, FAM124A, WWTR1, EDNRA, TNFSF12, GUCY1A1, CALHM5, ARAP3, PRDM11, LDB2, COL4A2, MYOZ1, ADD1, CLIC4, HIPK3, PRKG1, HEG1, DUSP3, RASL12, RPS6KA2, TTC7B, MXRA7, SRL, GATA2, STARD8, RAMP2, LAMB2, ANGPT1, FAM107A, CAVIN2, ACOT9, CPAMD8, FGD5, FBLN5, PEA15, MSX1, RTL8C, GUCY1A2, FAM110B, SYNPO, RBMS3, VWF, SPAG7, TEAD1, RILPL1, CAV1, ZNF362, TMEM88, BCL6B, ARMCX3, TSPAN18, NES, TMTC1, CD34, CYYR1, TIE1, PCDHGB7, WTIP, SOX17, GJA5, ZNF853, HSPA12B, ZCCHC24, MRAS, TEK, SYDE1, DCHS1, COX7A1, GUCY1B1, SPARCL1, LHFPL6, EID1, FAM219A, ARHGAP6, MFGE8, ESAM, AMOTL2, SHANK3, TNS2, CASKIN2, EFEMP2, RRAS, FZD4, PTPRB, ARMCX1, ZBTB47, HIF3A, CD99L2, MSRB3, ZBTB4, CRIM1, GNG11, ANKRD40, PDGFRB, TGFB2, NEK7, PREX2, ADRA2C, CCM2L, CCDC85A, CTF1, TNS1, RTL8B, RHOQ, CLEC14A, PODXL, TIMP3, CUEDC1
